Gene lists read by software from the paper's tables and supplementary files (Rummagene). Names were converted to human gene symbols, whatever the organism studied; row order is not kept.

Genes (8): OFD1, OPHN1, SLC9A6, HPRT1, ZIC3, ABCB7, DCX, MID1
Column: JVIM-31-1132.nxml--Gene
Caption: maximum LOD score from performing linkage analysis of the first 48 Scottish Terriers was **1**  X‐linked disorders wicia as a component.19, 20, 21, 31OPHN1ABCB7MID1DCXOFD1SMARCA1/SNF2LHPRT1SLC9A6ZIC3

Paper: PMC5508367
